Paper: PMC3567942
Gene lists read by software from the paper's tables and supplementary files (Rummagene). Names were converted to human gene symbols, whatever the organism studied; row order is not kept.

Column: 1756-0500-6-46.nxml--Abbreviation
Caption: RT PCR was carried out with Roche Lightcycler **4**  Details of the Taqman gene assays used for qPCR (primer sequences are proprietary)18SACTBB2MGAPDHGUSBHPRT1PGK1PPIARPLP0
Genes (9): ACTB, B2M, GAPDH, GUSB, HPRT1, PGK1, PPIA, RPLP0, TBP

Column: 1756-0500-6-46.nxml--Gene_name
Caption: RT PCR was carried out with Roche Lightcycler **4**  Details of the Taqman gene assays used for qPCR (primer sequences are proprietary)18SACTBB2MGAPDHGUSBHPRT1PGK1PPIARPLP0
Genes (8): ACTB, B2M, GAPDH, GUSB, HPRT1, PGK1, PPIA, RPLP0
